Paper: PMC7043350
Source: Rummagene, which extracts columns of genes from supplementary tables. Genes are given as human symbols even where the study used another organism, and not in the table's order.

Column: pcbi.1007616.s008.xlsx-S2-Unnamed_5
Caption: identified by DeepWAS. These dSNPs moderate 120 chromatin features in 133 cell lines (see **S2 Table**)  DeepWAS results for MS and functional annotation.(XLSX)  Click here for additional data file
Genes (74): HDAC6, SP4, TAF7, NFE2, GATA1, TBP, ZNF263, MEF2C, SIN3A, MEF2A, CTCFL, FOSL1, ATF2, SUZ12, STAT3, BCLAF1, MTA3, TEAD4, IRF1, BHLHE40, GATA3, IRF4, ZZZ3, STAT1, MBD4, TCF3, IRF3, PRDM1, STAT5A, REST, CTCF, H2AZ1, MYBL2, MAZ, ZBTB33, USF2, IKZF1, FOXM1, RFX5, TBL1XR1, TAF1, SMC3, SPI1, ARID3A, HNF4A, EBF1, POLR3A, PML, SP1, RXRA, RUNX3, YY1, FOXA2, JUN, WRNIP1, EP300, ZBTB7A, EZH2, CHD2, ZKSCAN1, BATF, CHD1, BCL11A, HDAC2, RCOR1, POU2F2, NFATC1, TCF7L2, FOXA1, TCF12, ZNF274, NFIC, STAT2, CEBPB

Column: pcbi.1007616.s008.xlsx-S2-Unnamed_9
Caption: identified by DeepWAS. These dSNPs moderate 120 chromatin features in 133 cell lines (see **S2 Table**)  DeepWAS results for MS and functional annotation.(XLSX)  Click here for additional data file
Genes (23): EVI5, C19orf44, COG6, SMCR8, PIP4P2, PAGR1, TSGA10IP, RMI2, TSPAN9, GRAP2, EGFL7, HEXB, MYO15A, AHI1, CDH23, CLEC16A, HNRNPLL, GFI1, RPS6KB1, TOP3A, RPH3A, CD58, SPEN

Column: pcbi.1007616.s008.xlsx-S2-Unnamed_27
Caption: identified by DeepWAS. These dSNPs moderate 120 chromatin features in 133 cell lines (see **S2 Table**)  DeepWAS results for MS and functional annotation.(XLSX)  Click here for additional data file
Genes (18): DPP3, CTSW, DEXI, LLGL1, TOP3A, NBN, PHGDH, SHMT1, IQCB1, HEXB, CLDN23, AGPAT2, AHI1, BANF1, MAP3K11, C19orf44, DCTPP1, RMI2

Column: pcbi.1007616.s008.xlsx-S2-Unnamed_31
Caption: identified by DeepWAS. These dSNPs moderate 120 chromatin features in 133 cell lines (see **S2 Table**)  DeepWAS results for MS and functional annotation.(XLSX)  Click here for additional data file
Genes (28): ZNF438, SEPTIN1, IQCB1, RMI2, IL20RA, FIBP, AHI1, SHMT1, LLGL1, C19orf44, TOP3A, EDF1, TENT4A, SRD5A1, OTUD6B, SLC15A2, INO80E, SUSD5, DIPK1A, SMCR8, FAM169A, ZC3H7A, MYO15A, ALKBH5, RPAP2, EIF1AD, SNX32, TTF2

Column: pcbi.1007616.s008.xlsx-S2-Unnamed_35
Caption: identified by DeepWAS. These dSNPs moderate 120 chromatin features in 133 cell lines (see **S2 Table**)  DeepWAS results for MS and functional annotation.(XLSX)  Click here for additional data file
Genes (27): SLC15A2, TTF2, TOP3A, IL20RA, RPAP2, AHI1, SNX32, ZC3H7A, EIF1AD, ZNF438, INO80E, IQCB1, MYO15A, OTUD6B, FAM169A, C19orf44, SMCR8, FIBP, SRD5A1, DIPK1A, EDF1, TENT4A, SUSD5, ALKBH5, RMI2, SHMT1, LLGL1

Column: pcbi.1007616.s008.xlsx-S2-Unnamed_44
Caption: identified by DeepWAS. These dSNPs moderate 120 chromatin features in 133 cell lines (see **S2 Table**)  DeepWAS results for MS and functional annotation.(XLSX)  Click here for additional data file
Genes (29): GOLGB1, MAP3K11, LRRC69, MVP, PSAP, IQCB1, SMCR8, CDIPT, ALKBH5, FIBP, TMEM64, COG6, EVI5, SF3B2, TENT4A, GLB1, SHMT1, ZNF438, PTGFRN, CLCNKA, AHI1, EPS15L1, OVOL1, BANF1, TOP3A, RPS6KB1, C19orf44, MYO15A, RMI2

Column: pcbi.1007616.s010.xlsx-S4-Unnamed_5
Caption: Fig and S3 Table and 43 height-specific dSNPs in 381 FUs (S1B Fig and **S4 Table**)  DeepWAS results for height and functional annotation.(XLSX)  Click here for additional data file
Genes (76): EP300, NANOG, BRF2, FOSL1, H2AZ1, GTF2F1, STAT1, CTCFL, TCF7L2, SRF, BCL11A, TCF3, RFX5, TAF1, MYC, YY1, KDM5B, FOXA1, NFIC, ZBTB33, TCF12, ZNF274, HNF4G, E2F6, TEAD4, E2F4, ARID3A, MAZ, SMC3, SUPT20H, ATF2, CHD1, CTCF, GATA3, MBD4, POU2F2, NR2C2, NFE2, MEF2C, SIRT6, CEBPB, WRNIP1, CHD2, ETS1, FOXA2, ZNF263, ELF1, SP2, ZZZ3, SUZ12, STAT3, GATA1, TBL1XR1, HMGN3, SIN3A, BRCA1, RBBP5, HDAC2, ATF3, ELK1, TBP, PHF8, POU5F1, USF2, JUN, ELK4, SIX5, ATF1, PML, SP4, POLR3A, NFYA, EZH2, REST, IRF1, ZBTB7A

Column: pcbi.1007616.s010.xlsx-S4-Unnamed_17
Caption: Fig and S3 Table and 43 height-specific dSNPs in 381 FUs (S1B Fig and **S4 Table**)  DeepWAS results for height and functional annotation.(XLSX)  Click here for additional data file
Genes (16): BORCS8-MEF2B, P4HA2, SNTA1, ARL14EP, ZBTB38, SPRY2, TPCN2, CARMIL3, HABP4, SRC, DCAF11, DHRS4L2, DHRS4, PCK2, TRIM27, REC8

Column: pcbi.1007616.s010.xlsx-S4-Unnamed_39
Caption: Fig and S3 Table and 43 height-specific dSNPs in 381 FUs (S1B Fig and **S4 Table**)  DeepWAS results for height and functional annotation.(XLSX)  Click here for additional data file
Genes (26): ZSCAN23, HAVCR1, MTCH2, DHRS4, ZNF100, ZBTB38, IFI27L2, PCK2, TMEM161A, SLC22A5, PNRC2, IFI27L1, CDC14B, HABP4, RAPGEF1, QRSL1, ZNF253, CBFA2T2, ACSL6, ZNF165, ARL14EP, PDLIM4, CDC42SE2, MANBAL, TRIM27, E2F1

Column: pcbi.1007616.s007.xlsx-S1-regulatory_element
Caption: the GM10847 cell line. For the present study, we used 919 pre-defined FUs (see **S1 Table**)  List of all functional units.(XLSX)  Click here for additional data file
Genes (129): CEBPB, SUZ12, GATA3, CTCF, NFIC, GATA2, FOXP2, NFE2, SPI1, H2AZ1, BCL3, SMARCC1, SUPT20H, E2F6, HSF1, E2F4, THAP1, SP1, BRCA1, HDAC1, ZNF263, MEF2A, ZEB1, JUN, USF1, MYBL2, EBF1, ARID3A, SMC3, CHD1, RFX5, POU5F1, GATA1, RBBP5, ATF2, CHD2, FOSL2, HNF4A, NR2F2, GTF2B, TFAP2A, SP4, IRF3, TCF3, BCL11A, TAF1, TBL1XR1, TBP, ETS1, BDP1, ZBTB7A, NFYB, FOSL1, SIX5, YY1, MAZ, CCNT2, SRF, NANOG, E2F1, EZH2, CTCFL, STAT3, MTA3, PML, HNF4G, HMGN3, TRIM28, RXRA, ELK1, TCF7L2, POU2F2, FOXM1, POLR3A, BATF, NFATC1, ZNF274, ELK4, IRF4, CREB1, PHF8, USF2, GTF2F1, SETDB1, SAP30, PRDM1, WRNIP1, EP300, STAT1, SMARCC2, ZKSCAN1, SIN3A, ZBTB33, BRF1, CBX3, SP2, NFYA, STAT2, CEBPD, FOXA1, BRF2, KDM5B, MEF2C, PPARGC1A, TAL1, MYC, ELF1, ZNF217, TEAD4, RUNX3, ATF1, MBD4, STAT5A, UBTF, REST, HDAC2, HDAC6, IRF1, BHLHE40, IKZF1, NR2C2, RCOR1, SIRT6, TAF7, ZZZ3, FOXA2, TCF12, BCLAF1, ATF3

Column: pcbi.1007616.s009.xlsx-S3-Unnamed_5
Caption: the population-based KORA cohort [17]. Sixty-one MDD-specific dSNPs in 237 FUs (S1A Fig and **S3 Table**)  DeepWAS results for MDD and functional annotation.(XLSX)  Click here for additional data file
Genes (66): IRF4, GATA3, MTA3, FOXA2, SMARCC1, POU2F2, SMARCC2, TBL1XR1, TFAP2A, EP300, TAF1, PPARGC1A, TCF3, FOXP2, E2F4, MEF2C, TCF7L2, FOXM1, PML, MEF2A, E2F1, REST, ATF1, HNF4A, CHD1, GTF2B, SIX5, CTCF, RCOR1, FOXA1, NFIC, ZBTB33, RXRA, JUN, SP2, ELF1, CEBPB, NFATC1, USF2, BCLAF1, SMC3, STAT5A, FOSL1, SETDB1, ATF3, POU5F1, STAT3, IRF1, CEBPD, SP1, BATF, PHF8, ATF2, MYC, BCL3, TBP, BCL11A, ZNF217, BHLHE40, KDM5B, IRF3, EZH2, YY1, BRCA1, BRF2, CHD2

Column: pcbi.1007616.s009.xlsx-S3-Unnamed_17
Genes (19): FZD3, GALNT2, RRM2, AGAP3, ARSG, MTFR1, CTBS, HDHD3, DAGLB, MTREX, INSYN2B, P2RX7, HACD4, EPDR1, NOS3, DCXR, PLPP1, TTF2, TRAF5

Column: pcbi.1007616.s009.xlsx-S3-Unnamed_28
Genes (22): MCM4, SPIDR, CENPX, FASTK, SPATA1, MGAT3, DAGLB, WNT2, HNF1A, MTFR1, ABCB8, EPDR1, CFTR, RGS3, MTREX, RCL1, GMPR, CCNO, DDX11, RAC3, ZNF460, DCXR

Column: pcbi.1007616.s009.xlsx-S3-Unnamed_32
Genes (21): SPIDR, DCXR, DDX11, MTREX, MCM4, MGAT3, CCNO, DAGLB, WNT2, ZNF460, RAC3, GMPR, HNF1A, RGS3, SPATA1, ABCB8, FASTK, CFTR, MTFR1, RCL1, EPDR1

Column: pcbi.1007616.s009.xlsx-S3-Unnamed_40
Genes (17): ABCB8, SPIDR, DCXR, CCNO, MGAT3, MCM4, SEC16B, DDX11, WNT2, C9orf43, GMPR, FZD3, HAVCR1, MTFR1, LPAR3, DAGLB, EPDR1
